Paper: PMC11954964
Source: Rummagene, which extracts columns of genes from supplementary tables. Genes are given as human symbols even where the study used another organism, and not in the table's order.

Column: 41419_2025_Article_7494.nxml-Table_1-Gene
Genes (8): ACTB ATG5 ATG7 FTO SQSTM1 TRIB3 ULK1 YTHDF2

Column: 41419_2025_Article_7494.nxml-Table_2-Target
Genes (9): ACTB ATG5 ATG7 FTO GAPDH SQSTM1 TRIB3 ULK1 YTHDF2

Column: 41419_2025_7494_MOESM2_ESM.pdf-7-H11
Genes (9): ACKR2 ATP5PF C6 CLIC1 ELSPBP1 F12 HMX1 TWF1 USE1
